Gene lists read by software from the paper's tables and supplementary files (Rummagene). Names were converted to human gene symbols, whatever the organism studied; row order is not kept.

Genes (7): AREG CXCL1 GAPDH GPC4 GPHA2 HSPA2 PTGDR2
Column: 40001_2025_3537_MOESM1_ESM.docx-0-Gene

Paper: PMC12751945
